Paper: PMC12685885 (part 4 of 13)
Source: Rummagene, which extracts columns of genes from supplementary tables. Genes are given as human symbols even where the study used another organism, and not in the table's order.

Column: Table1.xlsx-Table_S9-Du_PanCancer_ATF3_PanFib
Genes (553): ABCA1, ABCA8, ABHD5, ABL2, ACKR3, ADAM28, ADAMDEC1, ADAMTS1, ADAMTS4, ADAMTSL4, ADM, AFF4, AHSA1, AKIRIN1, AKR1C1, ALDH1A3, AMD1, ANK2, ANKRD28, ANKRD37, APOE, ARC, ARHGAP6, ARID4B, ARID5B, ARIH1, ARL4A, ARL4D, ARL5B, ARL6IP1, ARRDC3, ASXL1, ATF3, ATF4, ATP1A1, ATP1B3, BAG3, BAIAP2, BARX1, BAZ1A, BAZ2B, BCL3, BCL6, BCLAF1, BDH2, BDKRB1, BMERB1, BMP2, BMP4, BRD2, BSCL2, BTG1, BTG2, BTG3, BZW2, C11orf96, C2, C6orf62, CARD16, CBX4, CCDC68, CCDC71L, CCL11, CCL2, CCL8, CCN1, CCNG2, CCNH, CCNL1, CD83, CDC42EP2, CDC42EP4, CDKN1A, CDKN1C, CDKN2AIP, CEBPB, CEBPD, CEP85L, CHD1, CHD2, CHL1, CHMP1B, CHORDC1, CHST7, CHSY1, CITED2, CKS2, CLDN23, CLK1, CMIP, CNKSR3, CNST, COL13A1, COQ10B, CPNE8, CREB5, CREBRF, CREM, CRISPLD2, CRY1, CRYBG3, CSKMT, CSRNP1, CTR9, CTSC, CXCL1, CXCL2, CXCL3, CYB5D1, CYCS, CYGB, DDIT3, DDX21, DDX39B, DDX3X, DDX3Y, DDX5, DIAPH2, DLL1, DNAJA1, DNAJA4, DNAJB1, DNAJB4, DNAJB6, DUSP1, DUSP2, DUSP5, DYNLL2, DYRK3, EEF1G, EFHD2, EGR1, EGR2, EGR3, EIF1, EIF4A1, EIF4A2, EIF4A3, EIF5, ELL2, EMID1, EMP1, EPHA7, ERF, ERN1, ERO1B, ERRFI1, ETF1, ETNK1, ETS2, FAM107A, FAM133B, FAM43A, FAM53C, FGF2, FGFR2, FGFR4, FILIP1L, FKBP5, FLT3LG, FNDC4, FNIP1, FOS, FOSB, FOSL1, FOSL2, FOXF1, FOXO3, FUS, GABARAPL1, GADD45A, GADD45B, GADD45G, GDF11, GDF15, GEM, GFRA1, GLA, GLUD1, GLUL, GNG11, GPCPD1, GPR137B, GPRC5A, GRK5, GTF2B, H2AC6, H2AX, H2AZ1, H2BC12, H3-3B, HAAO, HAPLN1, HAS1, HAS2, HBEGF, HBP1, HERPUD1, HES1, HEXIM1, HMGCS1, HNRNPH1, HNRNPL, HNRNPU, HOMER1, HSP90AA1, HSP90AB1, HSPA1A, HSPA1B, HSPA2, HSPA5, HSPA6, HSPA8, HSPA9, HSPB1, HSPB6, HSPB8, HSPD1, HSPE1, HSPH1, ICAM1, ID1, ID2, ID3, ID4, IDI1, IER2, IER3, IER5, IER5L, IFRD1, IL6, IL6ST, ING1, ING2, INSIG1, INTS6, IRF1, IRF8, ITGB8, ITPRIP, IVNS1ABP, JCHAIN, JDP2, JMJD6, JUN, JUNB, JUND, KAZN, KDM6B, KHDRBS3, KIF1B, KITLG, KLF10, KLF2, KLF4, KLF5, KLF6, KLF9, KLHL15, KLHL21, KPNA2, LCP2, LDLR, LIPF, LMNA, MAFB, MAFF, MAP1LC3B, MAP2K3, MAP3K8, MAPK10, MAPRE2, MARCKSL1, MAT2A, MATN2, MCL1, MCTP1, MEDAG, MEPCE, METTL15, MEX3B, MIDEAS, MIDN, MKNK2, MLF1, MMP19, MPHOSPH6, MRPS24, MT-ATP8, MT1A, MT1M, MTRFR, MUC12, MXD1, MYADM, MYC, MYLIP, NABP1, NAF1, NAMPT, NASP, NCAM1, NCKAP5L, NCOA7, NDNF, NEU1, NFATC1, NFATC2, NFE2L2, NFIA, NFIL3, NFKB1, NFKBIA, NFKBIB, NFKBIE, NFKBIZ, NHERF2, NOLC1, NOP56, NOP58, NR2F1, NR4A1, NR4A2, NR4A3, NTF3, NUDT4, NUFIP2, NUP153, NUP58, NXF1, ODC1, OSER1, OSR1, OTULINL, P2RY14, PAPPA, PCF11, PDK4, PDLIM1, PEG10, PELI1, PER2, PFKFB3, PGA3, PGC, PGM2L1, PHLDA1, PHLDA2, PID1, PIEZO2, PIK3R3, PIM1, PIM3, PITX1, PLA2G2A, PLEKHA6, PLIN2, PLK2, PLK3, PLPP1, PLPP3, PMAIP1, PNP, PNPLA8, PNRC1, PNRC2, POLG2, POLR2A, POMZP3, PPIF, PPM1D, PPP1R10, PPP1R15A, PPP1R15B, PPTC7, PRICKLE2, PRKAR2B, PRPS2, PSME4, PTGDR2, PTGER2, PTGER4, PTGFR, PTGS1, PTGS2, PTP4A1, PTS, PTX3, PXDC1, PXK, QSOX1, RAB21, RALGAPA1, RASD1, RASL11A, RBBP6, RBM4, RBM7, RBPMS, RCAN1, RCAN2, RCC1, RCOR1, RCSD1, RDH10, REL, REV3L, RFX1, RGS16, RGS2, RGS4, RHOB, RHOBTB3, RIPOR3, RLF, RNASEK, RND3, RPRD1B, RRAD, RSRC2, RSRP1, SAFB2, SAMD11, SAMD4A, SAMHD1, SAP18, SARNP, SAT1, SEMA3D, SEMA4A, SEPHS2, SERPINB9, SERPINE1, SERTAD1, SERTAD3, SESN2, SFPQ, SGK1, SIRT1, SKIL, SLC16A1, SLC19A2, SLC20A1, SLC25A25, SLC25A33, SLC25A44, SLC2A3, SLC38A2, SLC3A2, SLC41A1, SLC8A1, SLC9A9, SMPDL3A, SNAI1, SOCS1, SOCS3, SOD2, SPATA6, SPRY4, SPTY2D1, SQSTM1, SRSF2, SRSF3, SRSF7, STAMBPL1, STAT3, STMN2, STOM, STX3, TAMALIN, TCEAL7, TCF21, TCIM, TCP1, TENT4B, TENT5A, TENT5C, TFPI, TFPI2, TFRC, THBD, THBS1, TIFA, TIPARP, TLE4, TMED5, TMEM150C, TMEM176A, TMEM176B, TMEM35B, TMEM41B, TNFAIP2, TNFAIP3, TNFAIP6, TNFRSF10B, TNFRSF10D, TNFSF9, TOB1, TOB2, TOP1, TOX2, TP53INP2, TRA2A, TRA2B, TRAF4, TRERF1, TRIB1, TSC22D1, TSC22D2, TSPAN2, TSPYL2, TUBA1A, TUBB2A, TUBB3, TUBB4B, TWIST1, UAP1, UBB, UBC, UBE2S, UBE2V1, UGCG, UGDH, UNC5C, USP36, USP38, USPL1, VIPR2, VPS37B, WDR74, WEE1, WNT4, WTAP, XBP1, YBX3, YME1L1, YTHDC2, ZBTB16, ZBTB2, ZBTB21, ZC3H12A, ZC3HAV1, ZFAND2A, ZFAND5, ZFP36, ZFP36L1, ZFP36L2, ZNF10, ZNF331, ZNF385A, ZNF844, ZSWIM6

Column: Table1.xlsx-Table_S9-Du_PanCancer_ATF3_PanPC
Genes (422): ABCA1, ABHD5, ABL2, ADAMTS1, ADAMTS4, ADAMTS5, ADM, AFF4, AGTR1, AHR, AHSA1, ALAS1, AMD1, ANGPTL4, ANKRD10, ANKRD28, ANKRD37, APOLD1, ARG2, ARHGAP24, ARID4B, ARID5A, ARIH1, ARL4A, ARL4D, ARL5B, ARL6IP1, ASXL1, ATF3, ATF4, ATF5, ATG101, ATP1B3, ATP6V0C, BAG3, BAMBI, BASP1, BATF3, BAZ1A, BBC3, BCL2L11, BCL3, BMP2, BRD2, BTG1, BTG2, BTG3, C11orf96, CACYBP, CASP3, CBX4, CCDC68, CCL2, CCL8, CCN1, CCN2, CCNL1, CD36, CDC42EP4, CDKN1A, CDKN1C, CDKN2AIP, CEBPB, CEBPD, CEMIP2, CERS6, CFAP20, CHD1, CHORDC1, CHST7, CITED2, CKS2, CLK1, COQ10B, CPM, CREM, CRISPLD2, CRY1, CSRNP1, CSRNP2, CSRNP3, CXCL2, CXCL3, CYCS, CYGB, CYP1B1, DACH1, DBNDD2, DDIT3, DDIT4, DDX21, DDX3X, DDX3Y, DDX5, DEDD2, DIPK2A, DLX5, DNAJA1, DNAJA4, DNAJB1, DNAJB4, DNAJB6, DNAJB9, DNAJC27, DUSP1, DUSP14, DUSP2, DUSP4, DUSP5, DYNLL1, DYNLL2, E2F6, EGR1, EGR2, EGR3, EIF1, EIF4A3, EIF5, ELL2, EMCN, EMP1, EPHA2, ERF, ERN1, ERO1B, ETS2, ETV3, EZR, FAM133B, FAM241A, FAM43A, FAM53C, FGD4, FJX1, FNIP2, FOS, FOSB, FOSL1, FOSL2, FOXC2, FRMD3, FSCN1, FUS, GABARAPL1, GADD45A, GADD45B, GDF11, GDF15, GEM, GJA4, GLA, GNL1, GPBP1, GPRIN3, GTF2B, H2AX, H2AZ1, H3-3B, HBEGF, HERPUD1, HES1, HEXIM1, HEY1, HGF, HMGCS1, HNRNPA0, HNRNPAB, HNRNPU, HOXC10, HOXC6, HSP90AA1, HSP90AB1, HSPA12A, HSPA1A, HSPA1B, HSPA2, HSPA5, HSPA6, HSPA8, HSPB1, HSPB8, HSPD1, HSPE1, HSPH1, ICAM1, ID1, ID2, ID3, ID4, IDI1, IER2, IER3, IER5, IER5L, IFRD1, IL6, ING1, INO80, INSIG1, INTS6, IRF1, IRF2BPL, IRF9, IRS2, ITM2C, IVNS1ABP, JMJD6, JUN, JUNB, JUND, KCNE4, KDM2A, KDM6B, KHDRBS3, KITLG, KLF10, KLF11, KLF2, KLF4, KLF6, KLF9, KLHL15, KLHL21, KPNA2, LACTB, LDLR, LMBR1L, LMNA, LPL, LUZP1, MAFB, MAFF, MAFG, MAP1LC3B, MAP3K8, MARCKSL1, MAT2A, MCL1, MEPCE, METRNL, MIDEAS, MIDN, MLF1, MT1A, MXD1, MYADM, MYC, MYLIP, NABP1, NAMPT, NCKAP5L, NCOA7, NEDD9, NEU1, NFATC1, NFATC2, NFE2L2, NFIL3, NFKBIA, NFKBIZ, NGFR, NMB, NMD3, NOLC1, NR2F1, NR4A1, NR4A2, NR4A3, NRARP, NRIP1, NUFIP2, NUP58, NXF1, ODC1, OPA3, OSER1, P2RY14, PABPC1, PAPSS2, PCF11, PDE1C, PELI1, PER1, PFKFB3, PGAP1, PHLDA1, PIK3R3, PIM1, PIM3, PLIN2, PLK2, PLK3, PMAIP1, PNPLA2, PNRC1, POLG2, POLR1F, POLR2A, PPIF, PPM1D, PPP1R10, PPP1R15A, PPP1R15B, PPP2CA, PPP2R1B, PRDM1, PRKAR2B, PRKCA, PRRX2, PRXL2C, PTP4A1, PTPN1, PTPRE, RARB, RASD1, RASL11A, RBBP6, RBM4, RCAN1, REL, RELB, RGS16, RGS2, RGS5, RHOB, RLF, RND3, RNF103, RNF138, RORA, RPS6KA5, RRAD, RSRP1, RUNX1, SASH1, SAT1, SCML1, SEMA4A, SEPHS2, SERTAD1, SERTAD3, SESN2, SFPQ, SGK1, SIK1, SIRT1, SLC16A1, SLC25A25, SLC25A33, SLC25A44, SLC2A3, SLC38A2, SLC3A2, SLC5A3, SLC7A5, SLFN11, SNAI1, SOCS1, SOCS2, SOCS3, SOX4, SPRTN, SQSTM1, SRGN, SRSF2, SRSF3, SRSF7, SSTR2, STAT3, STMN1, TCIM, TCP1, TENT5A, TIPARP, TLCD2, TLE4, TMED5, TMEM263, TNFAIP2, TNFAIP3, TNFSF9, TOB1, TOB2, TOPORS, TRA2A, TRA2B, TRIB1, TRIM28, TRPC4, TSC22D2, TSPAN5, TSPYL2, TUBA1A, TUBA1C, TUBB2A, TUBB4B, TWIST1, UAP1, UBB, UBC, UBE2S, UGCG, VASN, VEGFA, VPS37B, WDR47, XBP1, YME1L1, YPEL2, ZBTB16, ZBTB2, ZC3H12A, ZC3HAV1, ZFAND2A, ZFAND5, ZFP36, ZFP36L1, ZFP36L2, ZMYM5, ZNF331, ZNF503, ZNF844

Column: Table1.xlsx-Table_S9-Du_PanCancer_ATF3_SMC
Genes (683): ABHD5, ACSL3, ACYP1, ADAMTS1, ADAMTS4, ADAMTS9, ADM, ADRA2A, AGO2, AHCYL1, AHDC1, AHI1, AIG1, AK1, AKAP1, AKAP12, AKAP13, AKAP8L, ALG13, ALKBH5, AMD1, ANGPTL4, ANKRD11, ANKRD37, ANKS1B, ANP32E, APOLD1, ARC, ARG2, ARGLU1, ARID4B, ARID5A, ARID5B, ARIH1, ARL13B, ARL4A, ARL4D, ARL5B, ARL6IP1, ARMCX1, ARRDC3, ASH1L, ASXL1, ATF3, ATF4, ATF7IP2, ATG101, ATG2A, ATL2, ATP10A, ATP1A1, ATP1A2, ATP1B2, ATP1B3, ATP6V0A1, AXL, B3GALNT2, BAG3, BANP, BBC3, BCAM, BCAS2, BCL2L11, BCL3, BCL6, BCL7B, BCLAF1, BMERB1, BPTF, BRAF, BRD10, BRD2, BTBD7, BTG1, BTG2, BTG3, C11orf96, CACNA1A, CAMK2N1, CAMLG, CAP2, CASP3, CASQ2, CBX4, CCDC59, CCL2, CCNH, CCNL1, CCNT1, CD24, CD55, CD9, CDC14B, CDC34, CDC42EP4, CDK2AP2, CDKN1A, CDKN1C, CDKN2AIP, CDKN2C, CDV3, CEBPB, CEBPD, CEBPZ, CEP85L, CHD1, CHMP1B, CHORDC1, CHSY1, CIC, CIRBP, CKB, CKS2, CLK1, CLMN, CLU, CMSS1, COQ10B, CPE, CPEB4, CPED1, CPM, CPNE2, CREBRF, CREM, CRISPLD2, CRYAB, CSKMT, CSNK1A1, CSNK1D, CSRNP1, CTBP2, CTNNAL1, CUL3, CXCL2, CXXC5, CYB5D1, CYCS, CYP1B1, DACT3, DDIT3, DDIT4, DDX21, DDX3X, DDX3Y, DDX5, DEDD2, DIPK2A, DLX2, DLX5, DNAJA1, DNAJA4, DNAJB1, DNAJB4, DNAJB6, DNAJB9, DNAJC27, DNTTIP2, DOK6, DUSP1, DUSP14, DUSP5, DUSP8, DYNLL2, DYRK3, E2F6, ECI1, EDNRB, EFNA1, EFNB2, EGR1, EGR2, EGR3, EHD1, EIF1, EIF1AY, EIF1B, EIF4A1, EIF4A2, EIF4A3, EIF5, ELAVL3, ELL2, EMCN, EPC2, EPHB6, EPOR, ERF, ERN1, ERO1B, ETF1, ETS2, ETV3, EVA1C, EZR, FADS3, FAM107B, FAM131A, FAM133B, FAM241A, FAM43A, FAM53C, FBXO33, FGFR1, FILIP1, FKBP5, FNIP1, FNIP2, FOS, FOSB, FOSL2, FOXC1, FOXC2, FUS, FZD1, GABARAPL1, GADD45A, GADD45B, GADD45G, GATA2, GATAD1, GATAD2B, GDF11, GDF15, GEM, GJA4, GLA, GLS, GLUL, GNAS, GNL3, GOLGB1, GPBP1, GPR20, GPRC5A, GPRC5C, GPRIN3, GRPEL1, GSK3A, GTF2B, GULP1, H1-10, H2AX, H2AZ1, H3-3B, H4C3, HAPLN2, HAPSTR1, HBEGF, HBP1, HERPUD1, HES1, HES4, HEXIM1, HEY1, HEY2, HIPK1, HLA-E, HMGB2, HMGCS1, HNRNPA0, HNRNPAB, HNRNPH1, HNRNPH3, HNRNPU, HNRNPUL1, HOMER1, HOXA5, HOXC10, HOXC6, HOXC9, HSD17B12, HSDL2, HSP90AA1, HSP90AB1, HSPA12A, HSPA1A, HSPA1B, HSPA8, HSPB1, HSPB8, HSPD1, HSPE1, HSPH1, HYI, ICAM1, ID1, ID2, ID3, ID4, IDI1, IER2, IER3, IER5, IER5L, IFRD1, IL6, ING1, ING2, INHBA, INSIG1, INSR, INTS6, IRF1, IRF2BP2, IRS2, ISG20L2, ITM2C, ITPRIP, IVNS1ABP, JMJD6, JMY, JOSD1, JUN, JUNB, JUND, KAZN, KCMF1, KCNA5, KCNAB1, KCNE4, KCTD20, KDM6B, KIAA0040, KLF10, KLF11, KLF13, KLF2, KLF4, KLF9, KLHL15, KLHL21, KLHL23, KMT2A, KPNA2, LBH, LDB3, LDHA, LDLR, LDOC1, LGALSL, LITAF, LMBR1L, LMNA, LMO4, LRRC8A, MAFB, MAFF, MAFG, MAFK, MAP1LC3B, MAP3K8, MAPKAPK2, MAT2A, MCL1, MECP2, MEIS2, MEPCE, MFAP4, MGST2, MIDN, MIF4GD, MKNK2, MLF1, MLLT11, MOB2, MOSMO, MRPL32, MSI2, MSRA, MT1A, MT1M, MT1X, MTHFR, MTRFR, MTURN, MXD1, MXD4, MXI1, MYC, MYH11, MYLIP, MYOCD, MYOZ1, N4BP2L1, NABP1, NAF1, NAMPT, NAP1L5, NASP, NBEAL1, NCKAP5L, NDEL1, NDUFS2, NES, NET1, NEU1, NFATC1, NFE2L2, NFIL3, NFKB1, NFKB2, NFKBIA, NFKBIZ, NGF, NGFR, NIBAN1, NMB, NMD3, NOL3, NOLC1, NOP58, NPY1R, NR4A1, NR4A2, NR4A3, NRARP, NRGN, NRIP2, NRXN3, NTF3, NTRK2, NTRK3, NUDT4, NUFIP2, NXF1, OAT, ODAD3, ODC1, OPA3, OSER1, P4HTM, PABPC1, PABPC4, PACSIN2, PAWR, PCDH17, PCF11, PCNX4, PDCD4, PDCD7, PDGFA, PDK4, PER1, PER2, PGAP1, PGF, PGM2, PHLDA1, PHLDA2, PHLDA3, PHYH, PIK3R3, PINK1, PIP4K2A, PIP5K1B, PITHD1, PITPNC1, PKNOX1, PLAUR, PLCB4, PLCL1, PLEKHA3, PLEKHA4, PLEKHO1, PLK2, PLK3, PLN, PMF1, PNP, PNPLA8, PNRC1, PNRC2, POLG2, POLR1F, POLR2A, PPP1R10, PPP1R15A, PPP1R15B, PPP2CA, PPP2CB, PPP2R1B, PPP2R2A, PPP2R5A, PRKCA, PRMT9, PRPS1, PTP4A3, PXDC1, RAB20, RAB21, RAB5A, RASD1, RASGEF1B, RASSF1, RBBP6, RBM25, RBM39, RBM7, RBMX, RBPMS2, RCAN1, RCAN2, REL, RERGL, RGCC, RGL3, RGS16, RGS2, RGS5, RHOB, RHOQ, RIMKLB, RIPK1, RLF, RND1, RND3, RNF103, RNF139, RNF152, RNF180, RPS4Y1, RPS6KA5, RRAD, RSBN1, RSRC2, RSRP1, RYBP, SAFB2, SAP30, SAT1, SAV1, SBSPON, SELENOK, SEMA4A, SERTAD1, SERTAD2, SERTAD3, SESN2, SFPQ, SGCA, SGK1, SIAH1, SIK1, SIK3, SIPA1L2, SIRT1, SKIL, SLC16A1, SLC25A25, SLC25A33, SLC25A4, SLC25A44, SLC2A3, SLC39A14, SLC3A2, SLC7A5, SLFN11, SMC5, SMG1, SMURF2, SMYD4, SNAI1, SNAPC1, SNCG, SNRPN, SOCS2, SOCS3, SORBS2, SOX13, SPTY2D1, SQSTM1, SRGN, SRRM2, SRSF2, SRSF3, SRSF5, SRSF7, SSTR2, ST3GAL1, STAT3, STMN1, SYNE2, SYNJ2BP, SYNM, TAF7, TBC1D1, TBL1X, TCF7, TENT5A, TERF1, TFDP2, TFRC, THAP2, TIPARP, TLCD2, TLE1, TLE4, TLK2, TMEM100, TMEM38B, TMEM47, TMEM51, TMOD1, TNFAIP2, TNFRSF10D, TNFSF12, TOB1, TOB2, TOP1, TOPORS, TP53BP2, TRA2A, TRA2B, TRIB1, TSC22D1, TSC22D2, TSPAN7, TSPYL2, TTC19, TUBA1C, TUBB2A, TUBB4B, TUSC1, TXLNG, UAP1, UBAP1, UBB, UBC, UBE2H, UBE2R2, UBE2S, UBL3, UBR1, UGCG, UPF3B, UPP1, URI1, USP12, USP2, USP36, USP37, UTRN, VAMP2, VASN, VEGFA, VPS37B, WAC, WDR45B, WNT6, WSB1, WTIP, XBP1, YBX3, YIPF6, YME1L1, YPEL2, YPEL5, YTHDC1, YY1, ZBTB10, ZBTB16, ZBTB21, ZBTB35, ZBTB38, ZBTB7A, ZC3H12A, ZC3HAV1, ZFAND5, ZFHX3, ZFP36, ZFP36L2, ZMYM5, ZNF10, ZNF141, ZNF263, ZNF331, ZNF394, ZNF503, ZNF703, ZNF844, ZRANB1, ZSWIM6

Column: Table1.xlsx-Table_S9-Du_PanCancer_CA12_ECM-CAF
Genes (415): ABCC3, ACAP1, ACTB, ACTG1, ACTN1, ADAM12, ADAMTS6, ADARB1, AEBP1, AFAP1, AGRN, AHNAK2, AJM1, AK4, ALDH18A1, ALDOA, ALDOC, AMPD2, ANGPTL4, ANKLE2, ANKRD28, ANKRD37, ANKZF1, AP2S1, ARFGAP1, ARHGAP22, ARHGEF2, ARL4C, ARSI, ASNS, ASS1, ATP13A3, BACH1, BCAR1, BCAT1, BDKRB1, BGN, BHLHE40, BHLHE41, BLTP2, BMP1, BNIP3, BNIP3L, C11orf24, C12orf75, C1QTNF1, C5orf46, CA12, CA9, CADM3, CALB2, CALU, CAMTA2, CANX, CAPG, CARS1, CAV1, CCDC85B, CCL4, CCN4, CD151, CD200, CD44, CD68, CD7, CDCP1, CDH13, CDH2, CDK2AP2, CEMIP, CERCAM, CFAP68, CFB, CFI, CHPF, CKAP4, CLIC3, CNIH1, COBLL1, COL10A1, COL11A1, COL12A1, COL1A1, COL1A2, COL27A1, COL3A1, COL5A1, COL5A2, COL5A3, COL6A1, COL6A2, COL6A3, COL7A1, COL8A1, COL8A2, COMP, COXFA4L2, COXFA4L3, CPE, CRABP2, CSTA, CTHRC1, CTSB, DAPK3, DARS1, DDIT4, DES, DPCD, DSG2, DUSP4, EGFL7, EGLN3, EHD4, EIF4EBP1, EMC1, EMP3, ENO1, ENO2, ENPP1, ERO1A, ERRFI1, ETV5, EVA1A, EVI2A, EXOSC5, F2RL1, FAH, FAM162A, FAM174C, FAP, FBXO32, FCER1G, FKBP10, FLNA, FLNB, FLNC, FN1, FRMD4A, FSCN1, FSTL3, FTH1, FXYD5, GALNT2, GAPDH, GARS1, GBE1, GFPT2, GJA1, GJB2, GNL2, GOLGA3, GOLGA8A, GOLT1B, GPI, GPR176, GREM1, GSTO1, GYS1, H1-0, HCFC1R1, HGS, HILPDA, HMGA1, HMOX1, HS2ST1, HSP90B1, HSPA5, HSPG2, IARS1, IFFO1, IGF1R, IGF2BP2, IGFBP2, IGFBP3, IKBIP, IL1RAP, IL6, INHBA, INSIG2, ITGA3, ITGA5, ITGB1, ITGB5, JCAD, KCTD11, KIF26B, KIFC3, KRT18, KRT19, KRT7, KRT8, LDHA, LGALS1, LMAN1, LONP1, LOX, LOXL2, LRRC15, LRRFIP1, LXN, MAP4K4, MARCHF3, MCRIP2, MEDAG, METRNL, METTL26, MFAP2, MICAL2, MIF, MLLT11, MME, MMP11, MMP14, MPI, MRC2, MRPL17, MSANTD3, MSLN, MSMO1, MT1E, MT2A, MTHFD1L, MTHFD2, MTSS1, MUC1, MXRA5, MYDGF, MYH9, MYO10, MYO1B, NCOR2, NDRG1, NIBAN2, NMB, NOL3, NOX4, NR1D1, NREP, NRP2, NT5E, NTM, NUAK1, OCIAD2, OSMR, OSTC, OXSR1, P3H1, P3H4, P4HA1, P4HA2, P4HA3, P4HB, PAICS, PDGFC, PDIA3, PDIA4, PDK1, PDLIM4, PDLIM5, PDLIM7, PERP, PFKP, PGAM1, PGK1, PHGDH, PHTF2, PIEZO1, PKM, PLAUR, PLEC, PLIN2, PLOD1, PLOD2, PLOD3, PLP2, PLPP4, PLXNA1, PLXNA3, PLXNB2, POLD4, POLR2H, PPFIBP1, PPIB, PPP1R13L, PPP1R14B, PPP1R3B, PRDX4, PRSS23, PTK7, PTPN12, PTPN14, PTPRF, PTPRN, PTPRU, PTTG1IP, PTX3, PXDN, PYCR1, PYGL, RAB11FIP5, RAC2, RAI14, RCAN1, RCN3, RFLNB, RIN1, RPS27L, RUNX1, RUNX2, S100A10, S100A11, S100A16, SBSN, SCD, SCG5, SDC1, SEC14L2, SEC61A1, SEC61G, SERINC2, SERPINA1, SERPINB2, SERPINE1, SERPINH1, SEZ6L2, SH3BGRL3, SH3GLB1, SHMT2, SLC12A8, SLC16A1, SLC16A3, SLC1A5, SLC20A1, SLC2A1, SLC38A5, SLC39A14, SLC5A3, SLC75A1, SLC9D1, SLPI, SMOX, SMS, SPAG4, SPARC, SPECC1, SPHK1, SPINK1, SPOCD1, SPOCK1, SPP1, SPTLC2, SRD5A3, SSR3, STC1, STC2, STXBP2, SUGP2, SULF1, SURF4, SYNDIG1, SYNPO, SYTL2, TAF1D, TANC2, TENM3, TGFB1, TGFBI, TGFBR1, THBS1, THBS2, THOC6, TIMP1, TIMP3, TMED9, TMEM132A, TMEM158, TMEM45A, TMEM91, TMSB10, TNC, TNFAIP6, TNFRSF12A, TNIP1, TNNT1, TPBG, TPI1, TPM1, TPM2, TPM4, TPST2, TREM1, TRIB3, TRIT1, TSPAN5, TSPO, TTYH3, TUBA1C, TVP23B, UBTD1, UNC5B, UPP1, VAMP8, VDAC1, VEGFA, VEGFC, VMP1, WDR1, WDR41, WDR54, WFDC3, WNT5A, XPOT, YARS1, ZNF395, ZNF469

Column: Table1.xlsx-Table_S9-Du_PanCancer_CCL19_ImmFib
Genes (456): A4GALT, ABI3BP, ACAP2, ACAT2, ACHE, ACOT7, ADRA2A, AGTRAP, ALAS1, ALDH16A1, ALDH2, ALDH9A1, ALPK1, ANK2, ANK3, ANKRD10, ANXA7, APOC1, APOE, APOL1, APOL2, APOL3, APOL6, ARHGAP15, ARID5A, ARL5B, ARRDC2, ARRDC4, ARSJ, ASB13, ATF3, ATF6, ATP11C, B2M, BACE2, BCL2, BCL2L11, BCL3, BEND6, BHLHE22, BIRC3, BTN2A2, BTN3A2, BTN3A3, C12orf43, C1GALT1, C1R, C1RL, C1S, C1orf54, C2, C3, C3orf38, CADM3, CALHM6, CCDC28B, CCDC71L, CCDC97, CCL11, CCL19, CCL2, CCL21, CCL5, CCNL1, CD200, CD24, CD40, CD44, CD47, CD74, CD82, CD83, CDC42EP4, CDC42EP5, CDC42SE2, CEBPD, CENPW, CFB, CGNL1, CH25H, CHI3L1, CHI3L2, CIMAP1B, CISD1, CLIC2, CLSTN3, CLU, COL4A4, COX15, CP, CSF1, CSGALNACT1, CSRP2, CSTF2T, CTSH, CTSK, CTSS, CX3CL1, CXCL1, CXCL10, CXCL11, CXCL12, CXCL13, CXCL14, CXCL16, CXCL2, CXCL3, CXCL9, CYBA, CYP1B1, CYP7B1, DAAM1, DBI, DCLK1, DCTPP1, DEPP1, DHRS4, DHRS4L2, DNAJB1, DNPH1, DRAM1, DUSP5, EFHD2, EGFL6, EGR1, EHD1, EPHA3, EPHB2, EPSTI1, ERN1, ETHE1, ETV7, F10, FADS1, FAM107A, FAM20A, FDCSP, FGF7, FKBP1A, FLRT2, FLT3LG, FMO1, FOS, FXYD6, G0S2, GAB1, GADD45A, GADD45B, GAS7, GBP1, GBP2, GBP3, GBP4, GEM, GGCT, GGT5, GMDS, GNAL, GPR137, GPX1, GSDMD, GUCY1A1, GUCY1B1, GYPC, H2AX, HAPLN3, HAS2, HDHD3, HES1, HIVEP1, HIVEP3, HLA-A, HLA-B, HLA-C, HLA-DMA, HLA-DPA1, HLA-DPB1, HLA-DQA1, HLA-DRA, HLA-DRB1, HLA-DRB5, HLA-E, HLA-F, HOXC9, HPGD, HS3ST3A1, HSD11B1, HSP90AA1, HSPA1A, HSPA1B, HSPB8, HSPH1, ICAM1, ID2, IDO1, IER2, IER3, IER5, IFI16, IFI27L2, IFI30, IFIT2, IFITM1, IFNGR1, IGBP1, IGDCC4, IKBKE, IL11RA, IL15, IL15RA, IL18BP, IL27RA, IL32, IL33, IL34, IL4I1, IL6ST, IL7, IQGAP2, IRF1, IRF2, IRF8, ISOC1, ITIH5, JADE2, JAK2, JAK3, JUN, JUNB, JUND, KCND3, KCTD17, KIAA1755, KIF2A, KLHL5, LACTB, LAP3, LDLR, LGALS3, LGALS9, LGI2, LIFR, LITAF, LMO4, LPAR1, LRRCC1, LRRFIP2, LRRK1, LSAMP, LXN, MAFB, MAN2B1, MAOB, MAP1LC3A, MAPK3, MEN1, MEX3B, MFHAS1, MICALL2, MID1, MINDY3, MOXD1, MRTFB, MRTO4, MSC, MTARC2, MTHFD2, MTRFR, NABP1, NABP2, NAMPT, NCK1, NCOA7, NDRG2, NFASC, NFE2L3, NFIA, NFKB1, NFKB2, NFKBIA, NFKBIE, NFKBIZ, NINJ1, NNMT, NOB1, NOC3L, NOP53, NRIP1, NRXN2, NSMCE4A, NTHL1, NUB1, OSBPL8, OSMR, PAPLN, PARM1, PARP14, PARP9, PDE4B, PGF, PHLDB3, PIK3R3, PIM1, PIM3, PLA2G4C, PLAAT4, PLGRKT, PLK2, PLSCR1, PNRC1, PPA1, PPIF, PPP1R10, PPP1R15A, PPP1R18, PREB, PRKAR2B, PRPS2, PSMB10, PSMB8, PSMB9, PSME1, PSME2, PTGDS, PTGES, PTGR1, PTPN2, PTPRK, PYCARD, RAB13, RAI2, RAMP3, RARB, RARRES1, RASD1, RASL11A, RASL12, RBP5, RCC2, RCL1, REL, RELB, RGMA, RGS16, RILP, RIOX2, RIPK2, RIPOR3, RND3, RNF114, RNF150, RNF207, ROBO1, RPL22L1, RRAD, RRAS, RSPO3, S100A13, S100A3, S1PR2, S1PR3, SAV1, SDC3, SDK1, SELENOM, SEMA3A, SEMA5A, SERPINB9, SERTAD1, SH3KBP1, SLAMF8, SLC2A3, SLC39A8, SLC41A1, SLC43A2, SLC7A7, SLC9A9, SLCO2B1, SLCO3A1, SMAP2, SNAI1, SNAP47, SNED1, SNX10, SOCS1, SOCS3, SOD2, SOD3, SPR, SQOR, SQSTM1, SRSF7, ST8SIA1, STAP2, STARD10, STAT1, STAT3, STEAP1, STEAP2, STING1, STMN3, STX4, TAP1, TAP2, TAPBP, TDO2, TGM2, THY1, THYN1, TIFA, TIPE3, TLCD1, TMEM150C, TMEM176A, TMEM176B, TMEM205, TMEM70, TNFAIP2, TNFAIP3, TNFRSF14, TNFRSF1B, TNFSF10, TNFSF13B, TNFSF14, TNIP1, TNRC6C, TOPBP1, TRADD, TRAF2, TRAF3, TRIM16, TRIM47, TSPAN11, TWF1, TYMP, UBD, UBE2L6, UBE2Z, UGCG, USP18, VAMP5, VASH2, VCAM1, VIPR2, VWA1, VWA5A, WARS1, WDR83, WTAP, ZC3H12A, ZDHHC14, ZFAND2A, ZFP36, ZFP36L1, ZFP36L2, ZNF267

Column: Table1.xlsx-Table_S9-Du_PanCancer_CCL19_PanPC
Genes (400): A4GALT, ABCA1, ABCA8, ABCC9, ABHD14B, ACVRL1, ADA, ADAMTS5, ADCY3, ADGRL3, ADH1B, ADISSP, ADRA2A, AEBP1, AFF1, AGT, AKR1C3, ALDH16A1, ALDH1A1, ALDH2, AMOTL2, ANGPT1, ANGPTL1, ANGPTL2, ANK2, ANKRD29, ANXA1, ANXA2, APLNR, APOC1, APOE, APOL3, ARHGAP1, ARHGAP15, ARHGAP6, ARID5B, ARL5A, ASAH1, ASPH, AVPR1A, BACE2, BCL3, BCL6, BIRC3, BKGD, BMP2, BST1, C1R, C1RL, C1S, C1orf198, C1orf21, C7, CALCRL, CAVIN2, CCDC71L, CCDC80, CCL19, CCL2, CCL21, CCL8, CCN1, CCN2, CD302, CD320, CD44, CD59, CDC37L1, CDC42EP2, CDCA7, CEBPD, CFB, CFD, CFH, CFHR1, CFI, CH25H, CHN1, CHPT1, CHST15, CITED2, CKB, CLEC2B, CLEC3B, CLSTN2, CLSTN3, CNN3, CNPPD1, CNR1, COL14A1, COL21A1, COL27A1, COLEC11, CPSF4, CREG1, CRIM1, CSF1, CSGALNACT1, CTSC, CTSD, CTSF, CTSH, CXCL12, CXCL2, CXCL3, CYB5A, CYBRD1, CYP1B1, CYP7B1, DAAM1, DAB2, DCLK1, DCN, DEGS1, DEPP1, DIMT1, DNAJB5, DPY19L2, DSE, DTWD1, DYNC2LI1, EAF1, EBPL, ECRG4, EDEM2, EMP1, ENDOD1, EPB41L2, EPHA2, EPHX1, ERRFI1, F10, FABP4, FABP5, FAM13C, FBLIM1, FBLN1, FBXL3, FGF7, FHL1, FHL2, FHL5, FMO2, FMO3, FMOD, FOXO3, FSTL3, FXYD1, GALK1, GALNT16, GAS6, GGT5, GLIS3, GLUL, GPC3, GPM6B, GPNMB, HEBP1, HGF, HIBADH, HMOX2, HNMT, HOPX, HSD17B11, HSPB6, HYCC1, ICAM1, IFI16, IFITM1, IFITM2, IFNGR1, IGFBP2, IGFBP4, IGFBP5, IGFBP6, IL34, IL6ST, IMMP2L, IMP3, IMPDH2, INMT, INPP4B, INS, IRF8, ISCU, ISLR, ISYNA1, ITGA7, ITGB5, ITSN1, KCNJ8, KCTD12, LAPTM4A, LAPTM4B, LDAF1, LGALS3, LGI4, LIN7A, LITAF, LMCD1, LMOD1, LOXL1, LPCAT3, LRRC17, LTBP4, LY96, MAOA, MATN2, MDK, MEOX2, MFAP4, MICALL2, MITF, MMP19, MPZL1, MRGPRF, MRPL58, MSC, MT1A, MT1E, MT1F, MT1G, MT1M, MT1X, MT2A, MTHFD2, MYBBP1A, MYC, MYO10, NABP1, NAMPT, NBL1, NCKAP5, NCOA7, NDRG2, NEURL1B, NEXN, NFATC3, NFIA, NFIB, NFKB2, NFKBIA, NGFR, NHERF2, NNMT, NOB1, NOP16, NOP53, NOP56, NR2F1, NR2F2, NRP1, NUAK1, NUPR1, OLFML2B, OSMR, PAK1IP1, PARM1, PCDH9, PCED1A, PCMTD2, PCOLCE, PCSK5, PCYOX1, PDK4, PDLIM4, PHLDB2, PHYHD1, PIM1, PIM3, PLEKHH2, PLPP1, PLPP3, PLPPR4, PLRG1, PLSCR4, PLTP, PMP22, PODN, PRELP, PRKAR2B, PRNP, PROCR, PROS1, PRRX1, PSIP1, PTCD3, PTGER1, PTGER3, RAB8B, RALGPS2, RARRES2, RASL11A, RBMS3, RBP5, REG1A, REM1, RERG, REV3L, RGMA, RGS10, RHOBTB3, RNASE4, RNF145, RNF149, RPF2, RPL36A, RPP25L, RPS17, RRAD, RUNX1T1, S100A10, S100A13, S100A6, SAMHD1, SASH1, SCN4B, SDC4, SELENBP1, SELENOP, SEMA6D, SEPTIN8, SERPINF1, SERPING1, SGCE, SH2D3C, SH3BP2, SH3BP5, SH3D19, SH3YL1, SIAE, SIGMAR1, SLBP, SLC1A5, SLC38A2, SLC7A2, SLIT3, SLX9, SMAD3, SMC6, SMOC2, SMPDL3A, SOCS1, SOCS3, SOD2, SORBS3, SPINK1, SRPX, SSTR2, ST6GALNAC6, STEAP4, STING1, STK17A, SULT1A1, SUMO3, SVIP, SYNPO2, SYTL2, TBCC, TCEAL1, TCEAL4, TCEAL7, TCF21, TCIM, TECR, TFPI, TGFBI, TGFBR2, TGFBR3, TGIF1, THBD, TIMP3, TJP1, TLE2, TM4SF1, TMED3, TMEM119, TMEM176A, TMEM176B, TMEM70, TMT1A, TNC, TNFAIP2, TNFAIP3, TNFRSF1A, TNFRSF1B, TRAM2, TRIM8, TSPAN4, TXNIP, UQCC3, UTP3, VGLL3, VMP1, ZCCHC24, ZEB2, ZFP36, ZFP36L2, ZNF385A, ZNF703

Column: Table1.xlsx-Table_S9-Du_PanCancer_COL11A1_ECM-CAF
Genes (670): A1BG, AAK1, ABCC5, ABHD2, ACLY, ACTA2, ACTB, ACTG1, ACTN1, ACTN4, ADAM12, ADAM19, ADAMTS12, ADAMTS16, ADAMTS2, ADAMTS6, ADAMTS7, ADCY7, ADGRL1, ADRA2A, AEBP1, AFAP1, AGPAT4, AGRN, AHNAK2, AK1, AKT1, ALDH18A1, ALDH1B1, ALDH1L2, AMIGO2, ANKH, ANKRD28, ANKS3, ANOS1, ANTXR1, ANXA2, APBA2, APBB2, ARCN1, ARFGAP1, ARHGAP1, ARHGAP31, ARHGAP32, ARHGEF19, ARHGEF25, ARL4C, ARMC9, ARMH4, ARSB, ASAP3, ASPN, ATG13, ATG9A, ATL3, ATOSB, ATP10A, ATP5F1E, ATXN1, AZIN2, B3GALNT1, B3GNT9, B4GALT2, B4GALT4, BACC1, BAX, BBLN, BCAT1, BET1L, BGN, BHLHE41, BMP1, BNC2, BTBD19, C11orf24, C12orf75, C1QTNF1, C1QTNF3, C1QTNF6, C1orf198, C5orf46, CADM1, CALB2, CALD1, CALU, CAMTA2, CAPG, CAPZB, CASK, CAVIN1, CAVIN3, CCDC167, CCDC74A, CCDC92, CCN4, CCND1, CD109, CD200, CD276, CD55, CD99, CDC42BPA, CDC42EP3, CDH11, CDH2, CDK14, CDKL5, CDKN2A, CDKN2B, CEMIP, CEMIP2, CERCAM, CFL1, CHN1, CHPF, CHPF2, CHST15, CILP, CILP2, CKAP4, CLEC11A, CLIC3, CLIC4, CMTM3, CMTM4, CMTM8, CMTR1, CNIH3, CNN1, CNN2, CNTN1, COL10A1, COL11A1, COL12A1, COL16A1, COL1A1, COL1A2, COL3A1, COL5A1, COL5A2, COL6A1, COL6A3, COL8A1, COL8A2, COLGALT1, COMP, COPA, COPG1, COPZ2, CORIN, CORO1C, CRABP2, CREB3L1, CRLS1, CROCC, CST7, CTHRC1, CTIF, CTNNB1, CTNNBIP1, CTSB, CTSK, CTTN, CUL7, CYS1, CYTH1, DAP, DAPK3, DCBLD1, DCXR, DDHD2, DEDD, DERL3, DIO2, DIP2C, DPY19L1, DPYSL3, DRC11, DSG2, DYRK2, EDEM1, EDNRA, EHBP1L1, EHD4, EIF2AK1, EIF4G3, EMC10, ENAH, ENPP1, ENTPD1, EPDR1, EPG5, EPHB3, EPS8L2, EPYC, ERV3-1, ETV1, ETV6, EVI2A, EVL, F13A1, FADS2, FAM168A, FAM3C, FAP, FAT1, FBLN2, FBN1, FBXO32, FGD6, FGF1, FHOD3, FKBP9, FLNA, FLNB, FN1, FNBP1L, FNDC1, FNIP2, FNTB, FOSL2, FOXP1, FOXP4, FRMD6, FSCN1, FTSJ1, FZD1, FZD2, FZD6, GALNS, GALNT1, GALNT10, GALNT15, GALNT5, GAN, GAS1, GASK1B, GJA1, GJB2, GLI3, GLIS2, GLMP, GLT8D2, GNB1, GNPTAB, GOLGA3, GOLM1, GOLM2, GOPC, GPC1, GPR107, GPR180, GPX7, GPX8, GREM1, GRP, GXYLT2, H1-0, HARS2, HCFC1R1, HDLBP, HECTD3, HEG1, HEPH, HIP1, HMCN1, HOPX, HOXB2, HOXB7, HOXC6, HOXC8, HSD17B6, HSPG2, HTRA1, HTRA3, IDH2, IFI27, IFT20, IGF1R, IGF2, IGFL2, IL20RA, INHBA, INPP5F, INPPL1, IRF7, ISLR, ISM1, ITGA11, ITGAV, ITGB1, ITGB2, ITGB5, ITGBL1, JCAD, JOSD2, JPT1, JTB, KANK4, KCND2, KCTD10, KCTD15, KDELR2, KDELR3, KIAA0930, KIAA1217, KIF26B, KIFAP3, KLK4, KRT19, KRT7, LAMP5, LAYN, LEF1, LGALS1, LIMK2, LIMS2, LMO7, LOX, LOXL1, LRIG1, LRP5, LRRC15, LRRC17, LRRC32, LRRC59, LRRC61, MAGED1, MAP1A, MAP4K4, MAP4K5, MARCKS, MARVELD1, MAST2, MATN3, MBOAT2, MCU, MDFI, MDK, MEGF6, MEIS3, METRNL, MFAP2, MICAL2, MICU1, MIF, MIMS2, MINDY2, MMP11, MMP13, MMP14, MMP2, MMP7, MMS19, MN1, MOB3A, MPDZ, MRAS, MRC2, MSL3, MSRB3, MTSS2, MXRA5, MXRA8, MYH10, MYH9, MYL12A, MYL6, MYL9, MYO1D, MYO1E, MYO5A, MYO9B, MYOF, NBL1, NBPF1, NCOR2, NCS1, NDUFA12, NEK6, NET1, NICOL1, NID2, NIN, NINJ2, NKD2, NLRC5, NNT, NOX4, NREP, NRN1, NRP2, NSD1, NTM, NUAK1, NXN, OCIAD2, OLFML2B, OMD, ORAI2, OST4, OSTC, P3H1, P3H3, P3H4, P4HA3, P4HB, PACS1, PALLD, PAM, PARP16, PAWR, PCDH7, PCSK7, PDGFC, PDGFRL, PDLIM2, PDLIM5, PDLIM7, PDXDC1, PDZD11, PEDS1, PERP, PEX26, PHTF2, PIAS3, PKM, PLA2R1, PLAU, PLAUR, PLEC, PLEKHO1, PLIN3, PLPP4, PLS3, PLXDC2, PLXNA1, PLXNC1, PMEPA1, PODNL1, POFUT1, POGZ, POLM, POSTN, PPDPF, PPFIBP1, PPIC, PPP1R13L, PPP1R3B, PPP1R9B, PRICKLE1, PRKAB2, PRKD1, PRRC1, PRRX1, PRSS23, PTGER3, PTGFRN, PTK7, PTPN14, PTPRD, PTPRF, PTTG1IP, PXDN, PYCR1, QSER1, RAB31, RABGAP1, RAC3, RAI14, RANBP9, RAP2B, RASA2, RASAL2, RASGRF2, RASL11B, RCN3, RFLNB, RFNG, RGS16, RHOD, RIN2, RNASE1, RNF144A, RNPEPL1, ROR2, RPGRIP1L, RPL26L1, RPL39L, RSPH3, RUNX1, RUNX2, RUSC2, RUSF1, S100A11, S100A16, SALL4, SCARF2, SCD, SCT, SCUBE2, SDC1, SEC23A, SEC31A, SEC61A1, SEMA3D, SEPTIN11, SEPTIN8, SERF2, SERINC2, SERPINH1, SERTAD4, SEZ6L2, SFRP2, SFRP4, SGIP1, SGMS2, SGPL1, SH3PXD2A, SH3PXD2B, SHISA2, SHOX2, SIPA1L1, SLC11A2, SLC12A8, SLC16A3, SLC26A2, SLC36A1, SLC38A5, SLC41A2, SLC44A1, SLC44A2, SLC46A3, SLC5A3, SLC7A6, SLC7A8, SMAD2, SMARCC1, SMC4, SMCO4, SMOC2, SMYD3, SNRNP25, SNX18, SNX24, SNX29, SOCS5, SORBS1, SORT1, SPARC, SPATS2L, SPECC1, SPHK1, SPIDR, SPOCK1, SRGAP2, SRGAP2C, SSC5D, SSH1, SSR3, ST6GAL2, ST6GALNAC5, STAT2, STK17A, STK38, STX7, STXBP5, SUGCT, SULF1, SULF2, SUMO3, SUSD6, SYNDIG1, SYNRG, SYTL2, TAFA5, TAGLN, TANC2, TARS1, TBC1D2, TBC1D8B, TCF12, TCF3, TEAD1, TENM3, TENM4, TES, TGFB3, TGFBR1, TGFBRAP1, THBS1, THBS2, THY1, TIMP2, TIMP3, TLN2, TMEM127, TMEM132A, TMEM158, TMEM160, TMEM167A, TMEM184B, TMEM234, TMEM45A, TMSB10, TNFAIP1, TNFRSF12A, TNFRSF19, TOPBP1, TPM1, TPM2, TPM4, TPST2, TRAF5, TRAPPC1, TRIM59, TRIO, TSKU, TSLIG3A, TSPAN18, TSPO, TTC3, TTC39B, TTYH3, TUBA1C, TUBB, UACA, UBE2E2, UBE2Q2, UBTD1, UCHL1, UNC5B, UQCRHL, UROS, USP40, UTP14C, VAV2, VCAN, VDR, VGLL4, VMP1, VOPP1, VSNL1, WDR86, WFDC2, WIPF1, WNK1, WNT2, WWC3, XG, XPOT, XYLT1, YIF1B, YIPF2, YKT6, ZBED1, ZCCHC14, ZDHHC12, ZDHHC16, ZDHHC8, ZFHX4, ZFPL1, ZMAT3, ZNF117, ZNF195, ZNF469, ZNF521, ZNF668, ZNF827, ZYX
